Source: Rummagene, which extracts columns of genes from supplementary tables. Genes are given as human symbols even where the study used another organism, and not in the table's order.

Genes (36): CCL1 CCL11 CCL13 CCL15 CCL16 CCL17 CCL18 CCL19 CCL2 CCL20 CCL22 CCL23 CCL24 CCL25 CCL26 CCL27 CCL28 CCL3 CCL4 CCL5 CCL7 CCL8 CX3CL1 CXCL1 CXCL10 CXCL11 CXCL12 CXCL13 CXCL16 CXCL2 CXCL5 CXCL6 CXCL8 CXCL9 PPBP XCL1
Column: 41598_2017_Article_15081.nxml--Name
Caption: chemokines had signals stronger than the background signals of the protein array membrane (Table **1**)  The relative signal intensities (RSIs) of chemokineshESCsCC subfamilyCCR1CCR3, CCR10CCR10CCR2, CCR3, CCR5CCR3CCR2CCR2BCCR4CCR1, CCR5CCR1, CCR3CCR6CCR7CCR1, CCR2, CCR5, CCR8CCR8CCR8, PITPNM3, GPR30CCR5CCR9CXC subfamilyCXCR5CXCR6CXCR2CXCR1, CXCR2CXCR3CXCR3, CXCR7CXCR4—C subfamilyXCR1CX3 C subfamilyCX3CR1

Genes (17): CCR1 CCR10 CCR2 CCR3 CCR4 CCR5 CCR6 CCR7 CCR8 CCR9 CX3CR1 CXCR2 CXCR3 CXCR4 CXCR5 CXCR6 XCR1
Column: 41598_2017_Article_15081.nxml--Receptor

Paper: PMC5674019
